Paper: PMC8895412
Source: Rummagene, which extracts columns of genes from supplementary tables. Genes are given as human symbols even where the study used another organism, and not in the table's order.

Column: v1.xml-Table_IV-Gene_Names
Genes (6): BARHL1 CAPS2 CLCN6 SALL4 SMN2 SPATA22

Column: v1.xml-Table_IV-Unnamed_1
Genes (6): GBP6 GSS KBTBD7 KIAA0753 NEUROG1 TBC1D13

Column: v1.xml-Table_IV-Unnamed_2
Genes (6): CHD1L COG1 ECHS1 ENOX1 MID1 TRIM41

Column: v1.xml-Table_IV-Unnamed_3
Genes (6): ACBD5 AIRIM CDH20 DCAF12L1 MRPL18 VIPAS39

Column: v1.xml-Table_IV-Unnamed_4
Genes (5): AGFG2 ANKS3 F2RL3 LRRTM3 NABP1

Column: v1.xml-Table_IV-Unnamed_7
Genes (5): ITGA7 KPNA1 NPB TMEM67 TOP1
